Paper: PMC5387285
Gene lists read by software from the paper's tables and supplementary files (Rummagene). Names were converted to human gene symbols, whatever the organism studied; row order is not kept.

Column: 12859_2017_1627_MOESM2_ESM.xlsx-Table_S2-Unnamed_11
Caption: Of the 34 cancer types in TCGA (legacy level**2**)  List of the MAFs used in the analysis. Table S2. List of 999 batch-biased variants in TCGA data. Table S3. List of batch-biased genes among the SMGs. (XLSX 111 kb)
Genes (651): A2ML1, AAAS, ABCA1, ABCA6, ABCC5, ABCG2, ABHD12B, ACACA, ACAD10, ACIN1, ACSBG2, ACSL3, ACSM2A, ACSM2B, ACTA1, ADA2, ADAM19, ADAM23, ADAMTS8, ADAMTSL1, ADCY10, ADGB, ADGRA2, ADGRG4, AGAP3, AHI1, AKAP6, AKAP9, ALDH3B2, ALOX12, ALS2, AMHR2, ANGPTL6, ANK2, ANKRD50, ANTXR1, AP1S1, APIP, ARAP3, ARFGEF1, ARHGAP26, ARHGEF15, ARHGEF40, ARID1A, ARPC2, ARRB1, ASH1L, ASIC2, ATF4, ATN1, ATP12A, ATP1A2, ATP2B4, ATP6AP1, ATP7B, ATP9A, ATXN7, AXIN2, AXL, BAG6, BCORL1, BEST3, BIRC6, BLTP3A, BLTP3B, BPIFC, BRD2, BSCL2, BTRC, BUB1B, C10orf143, C19orf47, C1S, C2CD2L, C3, C6, C9orf152, CA10, CA5B, CACHD1, CACNA1E, CACNA1S, CAD, CAMTA2, CARD8, CCDC136, CCDC18, CCDC180, CCDC91, CCDC97, CCDC9B, CCS, CD300LG, CD4, CD8B, CDC27, CDHR1, CDHR3, CEACAM5, CECR2, CEP170B, CEP295, CFAP53, CFI, CHD3, CHSY1, CIB3, CLASRP, CLDN25, CNBD2, CNOT3, COL4A5, CPAMD8, CPEB2, CPN1, CPOX, CPSF7, CR2, CRYBB1, CSF3R, CST1, CST4, CSTPP1, CTSG, CUBN, CWC15, DCAF1, DCAF11, DCAF17, DCDC2, DCHS1, DCTN1, DCTN2, DDB1, DDR1, DDX17, DDX47, DDX6, DGKA, DGKD, DHRS7B, DHRSX, DNAH12, DNAH3, DNAH7, DNMT1, DNMT3A, DNMT3B, DOT1L, DPEP2, DPP3, DPYSL2, DRC12, DSCAM, DSPP, DUOX1, ECM1, EDAR, EEF1AKMT3, EEF1B2, EFNB3, EGFLAM, EGR1, EIF3B, EIF4G2, EMG1, EP300, EP400, EPB41L4A, EPHX4, EPOR, ERN2, ETV1, ETV4, EXOC2, EXOC4, EXTL2, FA2H, FAM117B, FAM120C, FAM151A, FAM193A, FAM219A, FAM53C, FANCE, FAP, FASTKD5, FAT1, FBL, FBN2, FBXO24, FCHSD1, FGF13, FGG, FGGY, FHAD1, FIGN, FIGNL2, FILIP1L, FKBP9, FKBPL, FMOD, FNDC3B, FNDC9, FRAS1, FREM1, FRMD4A, FTSJ3, FYB1, GAB1, GABRA6, GALNT16, GBP7, GCNT2, GCNT4, GLB1L3, GLG1, GLI1, GOLT1A, GPR32, GRIN2B, GRK7, GRM3, GSTCD, GTPBP3, HAX1, HCRTR2, HEBP1, HECTD2, HECTD4, HERC1, HERC2, HIVEP3, HK2, HMCN1, HNF1B, HPGDS, HPS3, HSPG2, HTR1E, HTR3C, HTR3E, HTRA2, HYDIN, IGDCC4, IGF1R, IGSF11, IGSF9, IGSF9B, IKBKB, IKZF4, IL17RB, IL1R2, IL2RG, IL32, INKA2, INPP5D, IQCC, IRF6, ITGA10, ITGAD, ITGAV, ITSN1, JAK1, JAM3, KAT6A, KBTBD6, KCNB1, KCNB2, KCNH4, KCNH5, KCNH7, KCTD19, KCTD6, KDM4A, KDM5A, KEL, KHDRBS1, KIAA0408, KIAA1191, KIAA1217, KIF13A, KIF15, KIF16B, KIF21A, KIF5A, KIRREL1, KLF3, KLHL13, KLHL30, KLHL42, KLK1, KMT2D, KRTAP4-6, KRTAP4-8, KRTAP9-1, KSR2, LARP1, LARS1, LETM1, LETMD1, LGI1, LGI2, LMO7, LPIN3, LRP1, LRP4, LRRC8C, LRTM3, LUZP1, MAP1B, MAP7D3, MAPK14, MARK1, MARK4, MBNL2, MCM3AP, MDH2, MDM2, MEAK7, MED6, MEGF8, MEI1, MLH1, MLLT10, MOCS2, MOG, MORC1, MPIG6B, MPV17L2, MRPL10, MRPL24, MRPL50, MRPL51, MRPS31, MSH6, MSI1, MT4, MTMR11, MTMR4, MTX1, MUC13, MUC16, MYCBP2, MYO3B, MYO7A, MYOF, MYOM2, NACA, NAPSA, NAV1, NAV3, NBPF1, NBPF14, NCAM1, NCAPD3, NCOA2, NCOA4, NDUFA10, NETO2, NEUROD1, NEUROD4, NEXMIF, NFASC, NHSL3, NIBAN1, NKD1, NKTR, NLRX1, NOMO1, NPAS3, NPIPB15, NPY2R, NRBP1, NRSN1, NRSN2, NRXN3, NSFL1C, NUMA1, NUP214, NUP42, NWD1, NYAP2, OLFML3, OR10G2, OR10G8, OR10Z1, OR4A47, OR4D11, OR4M2, OR4N5, OR4S1, OR51E1, OR52B6, OR56B1, OR9Q1, OSBPL2, OSBPL3, OSBPL7, OVGP1, PABIR3, PAFAH1B1, PALD1, PAMR1, PAPPA, PAPPA2, PATL1, PAX2, PAX6, PCBP2, PCDH12, PCDHB12, PCDHB5, PCDHGC3, PCED1A, PCGF1, PCGF2, PCOLCE, PCSK1, PDE1B, PDE9A, PDIA5, PDS5B, PDZD2, PGLYRP4, PHACTR1, PHACTR4, PHAF1, PHF12, PHF3, PHYH, PIAS3, PIGO, PIK3C2B, PIK3CB, PIK3R3, PKD2, PLAC1, PLOD3, PLSCR3, PLXNA2, PMS2, POLE, POLR3E, POMK, POU2F2, PPFIA1, PPFIA2, PPP1R10, PPP2R2B, PRB1, PRDM4, PREP, PROX1, PRPF19, PRRG1, PRTG, PSD2, PSD3, PSG7, PSMF1, PTGER3, PUM1, PXMP2, RAB11FIP4, RAB1B, RAI14, RALGAPB, RANBP2, RASSF5, RBL2, RBM23, RBM6, RBPJL, RCSD1, RDX, REV3L, RFX5, RING1, RLN2, RNF168, RNF220, RPA1, RPN2, RPS6KA1, RRAS2, RRH, RSBN1L, RSF1, RUFY4, RYR3, SACK1E, SALL2, SALL4, SAMD7, SAP130, SCARF2, SCN4A, SDHAF2, SEC24C, SEC31B, SEMA4F, SEMA6A, SERPINA1, SERPIND1, SEZ6L2, SFMBT1, SH2D3A, SHANK1, SIK3, SIPA1L1, SIPA1L2, SLC12A5, SLC13A3, SLC18A1, SLC1A3, SLC22A5, SLC25A48, SLC26A4, SLC30A9, SLC35F1, SLC43A1, SLC43A3, SLC4A5, SLC6A18, SLC6A7, SLC8A1, SLC8A2, SLC8B1, SLPI, SLX4, SMARCC2, SMG7, SMOX, SNRNP70, SORBS2, SORD, SPAG17, SPDYE1, SPDYE3, SPEN, SPHK1, SPRY4, SRCAP, SREBF2, SRGAP3, SRRM2, SRRT, SSH2, SSU72, SSX3, STAT2, STAT6, STK10, SUGCT, SULF1, SUPT16H, SYNGAP1, SYTL2, SZT2, TAF3, TARBP1, TARBP2, TARS2, TAS2R3, TATDN2, TBC1D22A, TBC1D8B, TBX6, TCF15, TCF20, TCF7, TCOF1, TDRD10, TEK, TEP1, TFE3, THEM6, THOC5, TICRR, TLL2, TLR3, TM9SF4, TMCC3, TMEM131, TMEM81, TMPRSS6, TMX2, TNC, TNN, TNPO3, TNRC6A, TNRC6B, TOPORS, TRH, TRIM17, TRIM33, TRIML2, TRIP12, TRPV5, TRUB1, TSHZ3, TSKS, TSPOAP1, TUBB4A, TULP4, TYSND1, UNC13C, UNC5C, USH2A, USP30, USP39, USP9X, UST, UTP25, VARS1, VCF1, VGLL3, VILL, VPS13D, VPS52, VRTN, VWF, WBP11, WHR1, WSCD1, XIRP2, YLPM1, ZBTB39, ZCCHC12, ZCWPW1, ZDHHC5, ZEB1, ZFP64, ZFYVE27, ZMAT2, ZMYND12, ZMYND15, ZNF106, ZNF175, ZNF248, ZNF280A, ZNF462, ZNF512, ZNF608, ZNF609, ZNF625, ZNF649, ZNF70, ZNF878, ZSWIM8

Column: 12859_2017_1627_MOESM2_ESM.xlsx-Table_S3-Table_S3_List_of_batch-biased_genes_among_the_SMGs
Genes (8): ARID1A, AXIN2, DNMT3A, EP300, KMT2D, NAV3, TSHZ3, USP9X
